Paper: PMC11592649
Source: Rummagene, which extracts columns of genes from supplementary tables. Genes are given as human symbols even where the study used another organism, and not in the table's order.

Column: cimb-46-00775.nxml-Table_2-Gene
Genes (7): CHEK2, BRCA1, TP53, RAD51C, ATM, BRCA2, PALB2
